Source: Rummagene, which extracts columns of genes from supplementary tables. Genes are given as human symbols even where the study used another organism, and not in the table's order.

Genes (1618): RPL22 ERH IMPDH2 SMARCB1 FASN TRIR NOMO1 SSRP1 DECR1 PSMD6 TMED10 RPS16 CA2 RCC1 SURF6 IGBP1 GOLGA2 UTP14A NAXE TOP2A EWSR1 RNASET2 GHITM ABHD10 SPTBN1 RALY SCD H3C1 SIMC1 DDX18 PRDX5 MTHFD2 NUP58 SP1 ATP5PD EIF4B CKB DNAJC3 NDUFA8 DBI RAB13 USP15 NPM1 TMEM165 ARF1 SCOC COX6C PITPNB EFCAB5 CKAP5 LAS1L TOP2B HNRNPD RBM25 PPIL3 TPM1 RPL3 MTCH2 TARDBP PSME3 YIPF6 TRMT1L MPHOSPH10 TOMM5 ATP5MG TCEA1 COX7C CHERP XRCC1 ESYT1 PTGES3 AARS1 ATAD3B H1-10 UACA CSNK2A2 MYL6 RPS19BP1 AHCYL1 BZW2 UBE2K VPS4A LTA4H HNRNPH1 NPC2 CCT8 MAT2A SEPTIN11 UQCRC1 APEX1 GOLGA3 ARHGDIA IMP3 MACROD1 PRPS2 CHMP4A PCNX1 CFL1 NDUFV1 DNAJA1 EIF5B COXFA4 RCN1 HINT1 PIGU SRSF2 FTSJ3 DKC1 PTCD3 VCP ALDH1B1 RABEP1 CCDC134 NDUFS2 RPL39 EPS8L3 PSMD2 INTS3 SNRPD2 MYO1B PPP1R7 SRSF5 C16orf96 PDCL3 CCT5 CAPRIN1 CCAR2 GMFB PRKDC NAA50 TAGLN2 PDS5B NIFK PRPF8 RPL26 PUM3 MLEC EIF3D PBX2 BAZ1B NUDC PPA2 ADSS2 THOC3 AKAP8L WTAP SDHA PRKACA NDUFAB1 POLR3E RPLP0 POLR2B SSBP1 NSMCE1 GLRX3 EIF3H CCDC86 SYAP1 RPS7 GOT2 HSP90B1 OMA1 TUFM DRG1 RPL38 FARSB SMU1 FXR1 VAPB PWP2 WARS2 HAT1 H2BC13 ARFIP1 KPNA2 WBP11 UBE2N MDH1 UBE2M NUP205 ACTA1 DCPH1 SUGP2 COPE MRRF TNPO1 SYNRG ALDH7A1 H2BC18 RLIG1 HNRNPK PGRMC2 RPL19 RAB1B ATP5IF1 MATR3 STAT1 WDR26 DDX21 MRTO4 RBM22 CTR9 SRP68 UBQLN1 ARF4 PDCD5 RPL32 HSPA9 PPP1R8 VMP1 ATP6V1E1 PUF60 ABCF1 AK4 MRPL12 UBA1 MRPL28 GORASP2 SUMO1 GCAT ANXA2 CAB39 UTP15 TOMM40 AASDH TFRC HSP90AA1 RPL6 KRR1 NUP155 HDAC1 C19orf53 USP39 SRP72 SUPT16H PRDX6 SF3B5 SRCAP LMAN2 TOR1AIP1 ERP44 TNFAIP2 RNPS1 RPL27 TPD52L2 GOLGB1 PPIF CAPZA1 CDC37 RPL12 NOC3L SLC29A1 RPL9 NCBP3 NAP1L1 RACGAP1 ACTN4 NUP98 MRPL16 NUP43 RPL35 H2AC14 WDR36 NAPA FKBP4 HDLBP DAZAP1 HSPA8 EFTUD2 ARL6IP5 FADD ALDH2 ZRANB2 PABPC4 UBE2I HMGB2 TRIM38 MIA3 PDHB PRPF31 VAPA WDR3 NME2 H2BC12L SNRPB2 SSB ALDOA KIFBP IARS2 CSTB SRPRB RPS19 FAF2 MKI67 CTTN CNBP NUDT21 PCBP1 DLD CCDC6 NSMCE2 ALDH5A1 GGH SMC6 H1-4 PELP1 UBE2D3 CHORDC1 HSPE1 NOP2 YY2 NOP10 PFN1 FUBP1 FKBP1A ATXN10 SSR4 YWHAB UTP20 RBMX BZW1 MTHFD1 PES1 LOC102724594 TIAL1 AKR1B1 CTSD ASNS SLC1A5 MAPK1 PGK1 EBP SLC25A4 FCF1 HNRNPDL SNRPD3 NUMA1 VARS1 NIP7 PDIA3 RPL8 MAP4 TKFC PRPF40A BAG2 GSTP1 LAMA3 SOD2 SACM1L ST13 EEF2 MRPS17 BOLA2 NME1 DDX1 SMC1A PPP2CA PPIH GRPEL1 MAGED2 PSMA5 ARFIP2 SLC25A24 BCAS2 AHCY MAP2K1 AATF KPNA6 PDCD6IP CCT6A TMEM214 PRKAR2A MRPS5 RSL24D1 COX5B MPC2 FAM50A DDX5 MYO1D CYRIB SCP2 FKBP5 FXN EIF3I SUB1 RBM8A COA7 ACTR2 ZNF207 SARNP RPSA STMN1 NEFM COPA MRPL41 PUS7 HMGB1 RPS8 SFSWAP HNRNPA1 SRP54 NFU1 BSG RPL7A RPL13 RAE1 PRPS1 EBNA1BP2 DDX54 EPHX1 UPF1 CCDC51 STRAP ZNF521 SAR1A GANAB CISD2 PITRM1 AP2S1 EMD FLOT2 CLTC SSR3 ALYREF THOP1 SEPTIN6 FLNB TBCA RPF2 SMARCD3 SNRPF MCM7 YBX1 GATAD2B SH3GL1 GLRX5 EIF4G1 RAB14 ALDH6A1 ANXA7 DBN1 GSPT1 GFM1 AGK NAA15 MAD2L1 PHB2 TXN2 LRTM3 GART UHRF1 PSMC4 SCARB2 COA3 RPS15A PACSIN2 SOAT1 COPB1 NOL10 SMARCA5 FAR1 SRSF11 DENR PGD SMARCC1 EFHD2 PFDN1 RBM34 RPL34 HMGN5 RAP1GDS1 RTN3 PSMA6 SF3A3 SNRPE MTA3 RPS14 RTRAF CBX3 URB1 SPTAN1 RPS25 CDIPT CNOT1 DSTN PTPN1 RPL14 SNRPA CORO1C MYH10 ADAR PSPC1 HNRNPC TUBA1B UBQLN4 TMUB1 SLX9 GGA1 RAB18 GDI2 NPLOC4 DDX17 ILF2 ADISSP MRPL1 SLC7A5 ESD RRS1 VDAC2 GPATCH4 RPA3 PEBP1 UBE2V2 RPL27A BNIP1 NDUFS3 PRMT1 MORF4L1 EIF2S1 H2AZ2 UBE2C CALR MRPL17 EXOSC10 DDX49 RPL36A PFKM TIMM9 RPN1 EDF1 ATP5PO THRAP3 NUP85 APPL1 RARS1 SUCLG2 ATP6V0D1 SNX3 EIF1AX NFYB RPS24 SNRPN NEDD8 CNN3 TMEM43 ATP5F1D SART1 UTP11 PPME1 NOP56 UCHL1 EIF3C G3BP2 CLTA RPL18A SELENOI DDX27 RPL7L1 SEC23IP RPL31 EPB41 PTDSS1 SRRM2 PRPF3 FASTKD5 MSH2 NDUFA3 PFDN4 TMPO OAT NOLC1 CNPY4 ZW10 RPL5 FASTKD4 HSPA1B TARS1 SNU13 MACROH2A2 MIA2 ACAT2 ATP2B4 HMBS PSMD1 RRBP1 PAFAH1B1 VAMP3 UMPS AKAP12 CAP1 RPS11 EEF1D UFC1 COX7A2 NUTF2 NOB1 BRD4 KIF24 TLN1 TBC1D8B PDLIM1 SF3B1 COTL1 TECR H2AC6 RNF40 NDUFB5 ECH1 RPS15 TTC3 MIMS1 MTIF3 RAB7A TXLNG BLMH FSAF1 LASP1 CDK1 PGAM1 RPL21 LARS1 TERF2IP CHD4 TALDO1 MRPL50 PFDN6 PCBP2 NOP16 PYCR1 BYSL UPF3B TTN NSDHL ATP5F1E GCDH KTN1 SMC4 TSPAN6 FAM76A RPS5 EIF2S2 ERLIN2 CHCHD3 CUL1 RPL26L1 TCP1 ERLIN1 HNRNPL HIGD2A LBR RAB9A PSMD13 RPS26 NASP ACLY NUP93 ATP5MK H2BC11 SGTA RAN VBP1 ACAT1 XRCC5 RPL28 AGPS ME2 SPCS2 MRPS31 DYNLL1 RPS23 PPIB CHMP1B TXLNA SEPTIN7 EXOC8 SNX2 S100A13 CMC1 PIN4 NDUFC2 PSME1 HNRNPR CLIC1 BICD2 HSPA4 SHMT2 PSMC5 GTF2I DDX56 HNRNPA3 KHDRBS1 NCAPG FKBP10 UBA52 PPAT DDX20 SUGT1 LAMB1 CYB5R3 NOL11 MTREX PRP4K EIF3E TMED9 GLUD1 GNL3 AGAP3 EXOSC9 NNT CHRM4 PSMA7 ALG1 HSD17B10 USO1 UTP6 YARS2 HNRNPF KIF22 METAP2 LARP1 MPI BLOC1S2 HCCS MRPS11 EPRS1 DDX24 NDUFB1 DDX10 AKAP8 ATP5MF PHF6 TTC1 TIMMDC1 LRPPRC SRP14 PSMC2 NAA10 DEK STAG2 HADHA PFDN5 RPS2 TACO1 UBE2O ANXA11 NVL SLC3A2 UQCRC2 KLC1 HSPA5 BUD31 UBTF EEF1B2 SLC35B1 SEH1L MRPL11 COMMD5 SF3B6 ZFR PSMD3 EI24 SOD1 PLIN3 PABPC1 NDUFAF2 CISD1 NDUFS4 PARP1 EIF1 PNPT1 GLS CCT3 MRPL46 GINS2 PNP USP7 HDHD5 CNP PSMD8 DDX39B KRI1 ZNFX1 COIL PTPRQ ADH5 ARL8B MTHFD1L VDAC3 AP2B1 BMS1 RPL15 MAK16 CPOX PHGDH HEATR1 DCTN2 LMNA CPVL LRRC59 RBM39 ABCF3 POLB QKI ILF3 PHF5A ARGLU1 STIP1 HSDL2 AKAP1 REEP5 CEBPZ RANBP1 SLC25A3 GALK1 HMOX2 RAP1B TSFM TMX1 CDK5RAP3 VIM RBM28 TBL3 CCT2 SLC25A13 RPL7 RRP15 MMP12 LETM1 RPLP2 NIPSNAP1 SNRPA1 UBXN4 SND1 SAFB EIF3G NDUFS5 NUP160 CPNE3 RPS17 APMAP ATP5F1A ATP5PB SET NOL12 PDHA1 RBBP7 GNS NACA NUP188 LUZP1 GNAI3 ORMDL1 CAPZB HNRNPM G6PD TFAM ADRM1 TPT1 MARCKSL1 EIF4A1 SYNCRIP PSMD10 BANF1 NCBP1 NSMCE3 DNAJC5 CYB5B LRRC47 TRIP10 H4C1 HSP90AB1 ARPP19 ZNF287 ANXA6 SLMAP DDX47 SDAD1 RPL37 PMPCB DHX15 U2AF2 PDIA4 FKBP7 RNASEH2A PSAT1 HTATSF1 RPS20 NUP62 FBLL1 IMMT SLC25A1 EPB41L2 SLC35A4 EMC1 MDH2 RRP1 PSMA4 ANP32E RPA1 RAD50 DNAJB11 SEC63 TSN EIF4A3 MSL1 RO60 HNRNPAB TUBB EIF4EBP1 SHISA9 MYH9 TAF15 TOMM20 NOC2L LSM6 ENY2 IDH3B RAB10 RNF113A OPA1 PDHX PNN HMGB3 ATP1B3 EIF2S3 EIF4G2 PCM1 NAMPT KPNB1 STXBP3 MAPRE1 CTNNBL1 RUVBL2 IKBIP FMR1 GTPBP4 IMPG2 GALNT2 RPL30 TXN YME1L1 ZC3HAV1 AASS RPL10 YWHAH PPP2R1A EEA1 SRSF4 DYNC1LI1 ALDH1A2 ABCD3 NMT1 H2BC26 MRPS35 GAR1 RFC4 DHX8 PLOD1 MCM3 CPSF6 UTRN RPRD1B MESD PPIE TP53 DLST FUBP3 PDCD10 UQCRQ PPIL1 SIN3A XRCC6 TFG PCNA GLOD4 LONP1 NUCB2 GOLIM4 RSRC1 PRDX4 HNRNPUL2 AFG3L2 NOL7 IK EIF3B AK2 AIFM1 NONO DHCR24 CIT ACIN1 KHSRP PPA1 UQCRFS1 C1QBP KIR2DS5 PSMA3 JPT1 KLF2 EZR SEC13 FABP5 SF3B2 H2BC5 RCN2 OLA1 NDUFA13 EIF4H LAMP1 HPRT1 YWHAE PLRG1 COPS4 MTPAP ATP5PF PKM ACSM4 SMPD4 UFL1 RPL17 SEPTIN9 CEP55 COX6B1 CCAR1 TEX10 FRMPD4 DAP3 OXR1 ACADM GTF3C1 NAP1L4 CDC42 SFXN1 PSMB1 MXRA7 CCNG2 LRPAP1 SPCS3 ALDH9A1 RRP7A PMPCA GMPS PDAP1 CCT7 TBCB RBM27 NOP58 NUP133 RAB1A DDX19A DHX9 IPO5 LDHB RPS27 CCT4 ESF1 IVD P4HA1 RPL36AL EMP2 PSMB7 MCM6 EEF1G ECPAS XPOT ATP5F1B MACROH2A1 S100A10 PRKCSH YLPM1 SF3A1 DDT YWHAQ HNRNPH3 MRPL53 GSR MRPL44 CPT2 SRSF9 PSMD7 IDH2 PPP1R10 DDX52 SCFD1 NXF1 MRPS9 CUL4A NUP50 CSE1L SREK1 RPL18 BPHL CLTB NHP2 DYNC1H1 TPR SRP9 SFPQ IQGAP2 ARPC2 CDC5L SH3BGRL HDGFL2 HSD17B12 PSMD12 SDHB HLA-A ATP6AP2 MRPS34 NAT10 HYOU1 RBM26 TRMT10C GCC2 MIF TPM4 BTF3 FHL1 MAIP1 MMGT1 FRAS1 EEFSEC DNAJC8 FANCI TPM3 PGAM5 ANXA4 DCTN1 RPS6 EEF1E1 RFC3 ATXN2 PFDN2 BCAP31 PLS3 SATB2 ENAH SRSF1 HADHB GID8 SERBP1 SPCS1 TRIM28 RFC5 LMNB2 MRPL49 SAP18 VPS35 HK2 EIF4A2 CHTOP SLC25A10 GPI CTNNA1 HNRNPA0 BCAP29 YWHAG COLGALT1 PSMC6 RPS10 SEC61A1 TWF2 RPL35A ECI1 SNX20 MCCC2 MPV17 DDX23 MRPL39 FH TIMM44 OXA1L IQGAP1 PSMC3 H2AX MRPL21 DNAJC9 DDX55 PDCD11 H1-2 DSP LUC7L3 YWHAZ PRDX2 COMT RAP1A NDUFS8 TCOF1 DTYMK ABCF2 EEF1A1 MED22 MPHOSPH6 POLR2A OTUB1 NANS WARS1 SNRNP70 NSUN2 ELAVL1 RANGAP1 ETFB RAP2C MRPS23 CD99 ETFA RNH1 HSCB MRPS27 MTAP AIMP1 RPN2 DDOST MIX23 RBM14 BCAT2 IGF2BP1 IARS1 RACK1 BCLAF1 NUCLEOLIN NDUFA10 SON WNT9A NUP107 HDGF CBX1 CUX1 CHCHD10 HSD17B4 CALM3 DIABLO STT3A SDCBP RPS27A BAG3 RPL13A KANK3 PLEC DDB1 CD59 MAN1B1 PGRMC1 CHRAC1 PPAN DNM2 PLOD2 HARS1 HACD3 ENO1 ACTR3 ARPC5 CLIP1 TXNDC5 CSTF3 ARL11 MYBBP1A ATP1A1 ATP6V0A1 CRABP2 ECHS1 ABCE1 FAM162A PFKP NSA2 ADSL GSTO1 SNRPD1 MRPL27 PRDX3 TKT YARS1 DCTPP1 SRSF7 ITGB1 RSL1D1 RGS10 LYAR CAND1 LSM4 PCYOX1 EIF3A ACSL4 ATAD3A NUCB1 PABPN1 ZMPSTE24 KARS1 FYB1 RBBP4 GCN1 FBL DNAJC10 RBMXL1 SERPINH1 WDR43 MCM2 ATXN2L CACYBP ANP32A CBX5 HSPD1 MRPS22 UBA6 GAPDH UQCRHL MSN HDGFL3 PPP1R14B CAD RPL10A ALDOC GPD2 MRPL20 REEP4 AHNAK AHSA1 ELOB RUVBL1 ETF1 TPI1 CBR1 SEPTIN8 XPO1 ERO1A RNF20 PNO1 CKMT1A CALU CCDC124 ALDH18A1 SPTBN2 VDAC1 SMN1 FEN1 IGF2BP3 DPY30 SMC2 MCM5 PREB MGME1 ALDH3A2 HBS1L BRD2 CTAGE1 SLIRP NENF PPHLN1 DARS2 RPL4 DCUN1D5 SLC45A1 U2SURP SAFB2 REXO2 MAGOH RCOR1 USP14 GSTM2 ACTR1B CPSF2 CS FLNA LSM12 LMNB1 MRPS26 RPS13 HP1BP3 UNC45A TMED2 H1-0 ACO2 MRPL45 HSPH1 AASDHPPT DHX30 MCU SNRNP200 CSNK2A1 NUP37 RRP9 PIP4K2A ZNF326 PSMB2 ANXA5 RPL23A DNAJC7 RPS3A STOML2 RFC2 SLC25A11 CETN2 GFPT2 ATIC MRPL58 LUC7L2 KIF5B P4HB MOGS RPS9 SLC25A5 MDN1 CELF1 FXR2 SKP1 DDX46 NARS1 MPC1 STMN2 NDUFA6 PRDX1 RAB5A UBXN1 PHB1 THOC2 IDH3A RTCB MFAP1 ATP5F1C VCL RPS3 ILKAP DLG3 ARPC5L ERP29 TRAP1 EIF5A DIAPH1 GRB2 BRIX1 POLE3 HELLS GSTK1 RALA SMARCA2 UTP4 TAF3 DARS1 CTPS1 CDCA7 TCERG1 UBQLN2 COLGALT2 DDX50 MRPS15 NPEPPS EIF3J PRCC GLB1 SRSF6 NUP214 SMC3 TOMM70 RRP12 SNW1 NAE1 GLO1 H3C15 TMED4 RPL36 CWF19L2 GOLGA4 EIF3L AKAP9 PPP4R2 HK1 EIF5 DDRGK1 DEGS1 PDIA6 MCM4 FKBP3 PRPF19 API5 PYGL NUP54 TUBB4B PRPF6 MRPS18B HADH PARK7 PYCR2 NDUFB6 ARL6IP1 TMA16 RRP1B REXO4 DDX3X NDUFB9 DDX6 SRRM1 PSIP1 CYC1 DHRS7 LDHA BOP1 HEXA PBX1 RPS12 UTP18 RPL24 NDUFS1 C1D EIF3M MAD1L1 RDX MRPL48 HGS CANX PSMD11 RAC1 CYCS NDUFA5 PLGRKT RPL11 ACTN1 PPIA COX7B CDV3 CMSS1 DNAJB1 ROCK2 MRPL47 SRRT RPS4X RBM17 HSDL1 ACTG1 PPP1CC NOC4L MANF HNRNPUL1 AMOT RNPEP RBM12 PIK3R5 SLC25A15 ABCB9 MRPS28 MTERF3 TIMM50 ATP2B3 RPL37A TIMCC SNX1 GNL2 LAP3 UTP3 RPL23 GFM2 SMARCE1 PET100 FKBP8 NIPSNAP2 ANP32B NEB TOMM34 HNRNPA2B1 ATP2A2 LMAN1 DNAJA2 DPAGT1 NDUFAF4 C8orf58 APRT RAB8A PAICS CCDC47 UQCRB LSM5 RPL29 FUS CTBP1 ANKRD18A MYCBP SF3B3 LSM7 CKAP4 DUT UBE2L3 PTBP1 RANBP2 H3-3A LZTFL1 NDUFS6 SUMO2 NDUFA2 XRN2 PDK3 RAD23B NUDT5 TRA2A H2AC25 RRM1 PTMA SLC25A6 HNRNPU SRSF3 SNX6 COX4I1 PA2G4 SNRPC TGFBI TMEM109 MYDGF AP2M1 TOP1 CARM1 RPS28 ARHGAP24 YBX3 GPS1 PPP5C RBM4B COX5A NOP14 RPS21 RPS18
Column: Table_2.xlsx-Crotonylation_summary-Gene_name
Caption: HA-transfected cells. In total, 6,245 crotonylation sites were mapped to 1,631 different proteins ( **Supplementary Table 2**)  Summary and classification of crotonylated proteins and crotonylated sites, including Crotonylation summary, Up-regulated proteins, Down-regulated proteins and Modification distribution  Click here for additional data file

Genes (140): YWHAG TOP1 DHX15 HNRNPD SUPT16H CAP1 RPS18 RPS27A RPL3 FUS BRD4 TIMM9 EEFSEC KTN1 SCP2 LRPPRC RPL31 CRABP2 NAP1L1 TUBA1B HSPA5 FKBP10 GCAT SURF6 WDR26 ANXA2 WARS1 ENO1 SLC25A6 PPIF VCL CCT4 PSME3 HSCB USO1 GOT2 TALDO1 SNRNP200 HELLS ANXA5 LARP1 ETF1 REXO2 EEF2 SIMC1 RFC2 SDAD1 XRCC6 RPS12 PKM PABPC1 HMGN5 HEATR1 TXLNA ARF1 ACTN1 EEF1D SOAT1 GDI2 UTP3 FXN XRCC5 NAA15 RANBP1 RPS4X RPN1 MAD2L1 MIF ARL6IP5 SEPTIN6 DDX10 YWHAE CKAP4 MDH2 TPM3 THRAP3 SNRNP70 DHX9 EIF4A2 EIF3G NUCLEOLIN SNRPD3 PFKP TMEM109 NDUFAB1 NUP62 GALK1 ACLY PRP4K HADHB HNRNPU SMC3 MCM3 RBMX DDOST ALDOA ETFA MYBBP1A PPIA NASP C1QBP RPL29 NOP56 ACTR3 EEF1A1 CALU SF3B5 HSPA1B STRAP PTGES3 ATP5PF EEA1 PPP1CC RPL10 RPL24 RPL15 LMNB1 RBM26 SF3B2 PHB2 GAPDH TCP1 HSP90AB1 FKBP3 DCTN2 HNRNPDL CTNNA1 RPL28 TBCB ATP5F1B RRP15 RRM1 DDX17 YWHAQ TKT SYNCRIP GRPEL1 H3C15 LOC102724594 COX4I1
Column: Table_2.xlsx-Up-regulated_proteins-Gene_name

Genes (125): PDIA3 EEF1B2 NDUFA5 PLRG1 EIF5B ERH RPL7 DSP SMC2 ALYREF CCT2 PRKCSH NOP56 CCT5 CDC37 PACSIN2 PRP4K EIF1AX PARP1 DDX49 CSNK2A1 XRCC5 LETM1 RPS15 TRAP1 PSMA7 CS TOP2B SUGT1 SSBP1 IMPDH2 SLC25A5 DDT EEF1G PRPF40A UBA6 HSP90AA1 GSTP1 IK NME2 ANP32B KTN1 ATP5PD NACA TOP1 ST13 HSPH1 BMS1 RPLP0 DARS2 HEATR1 HNRNPA1 TOMM70 MAGED2 HADHB PRKDC HSPA8 LAP3 PPIB HNRNPC STMN1 RPS16 SAFB RPS25 TACO1 HMBS ARL6IP1 VCP RBM14 LASP1 ADH5 HSPD1 PABPC1 DDX27 HNRNPU NSMCE2 CBX3 RPLP2 H1-2 HNRNPDL GOLGA4 MYH9 EBNA1BP2 RDX ANXA5 FTSJ3 HSPA9 RPS18 CANX YARS1 NUP93 CTNNA1 API5 PIN4 ECPAS PRKAR2A RPL17 AIFM1 RPS9 ACAT1 NUMA1 ACTA1 YME1L1 HSD17B12 RUVBL1 EIF4EBP1 PRCC BUD31 PLEC NUCLEOLIN DDX17 PPP1CC TPR SLC25A4 CALR GNL3 MCM5 SMARCA5 RFC3 SRRM1 PPP1R10 DHX9 RANBP1 PGK1 MTHFD2
Column: Table_2.xlsx-Down-regulated_proteins-Gene_name

Paper: PMC7821425
